Paper: PMC7352044
Gene lists read by software from the paper's tables and supplementary files (Rummagene). Names were converted to human gene symbols, whatever the organism studied; row order is not kept.

Column: bsr-40-bsr20200350.nxml--Gene_name
Caption: identified three genes that were significantly overexpressed (HTRA3, HOPX, and PCNA), as shown in **Table 3**  Results of meta-analysis and MLR analysisHTRA3HOPXPCNAPPARGEFEMP1
Genes (5): EFEMP1, HOPX, HTRA3, PCNA, PPARG
